Paper: PMC8072036
Gene lists read by software from the paper's tables and supplementary files (Rummagene). Names were converted to human gene symbols, whatever the organism studied; row order is not kept.

Column: mmc6.xlsx-Table_S_7-Unnamed_6
Caption: of two intestinal stem cell (ISC) signatures (Figures S3H and S3I; Tables S4 and **S5**)  Table S5. Expression of ISC Signatures (93 Genes Reported by van der Flier et al., 2009) in PDOs Derived from Primary Tumors and the Patient-Matched Metastaticlesions
Genes (93): ACOT1, ACSM3, ADORA1, ADRA2A, APP, AQP1, AQP4, ARID5B, ARL4C, ASCL2, CACHD1, CD44, CDC42EP1, CDCA7, CDK6, CES3, CFI, CHMP4C, CITED4, CLCA4, CRLF1, DBP, DDIT4, DGKG, DTX4, ELL3, EMP2, EPHB3, ETS2, FGFR4, FGFRL1, GAS6, HOOK1, HUNK, IMMP2L, JUN, KIF12, KRT23, LGR5, LRIG1, NAV1, NKD1, NOTCH1, NR2E3, NRN1, OLFM4, PABPC1, PACSIN3, PDGFA, PDLIM2, PHLDA1, PICALM, PIK3R1, PLA2G5, PLEKHB1, PLS3, PRELP, PRSS23, PSRC1, PTPRD, PTPRO, RGMB, RNF32, RNF43, RPL22, SCN2B, SEMA7A, SFPQ, SFXN3, SHROOM1, SLC12A2, SLC14A1, SLC16A11, SLC23A3, SLC30A2, SLCO3A1, SOAT1, SOCS2, SORCS2, SORD, SOX6, SOX9, SP5, TACC1, TIA1, TLR2, TNFRSF19, TNS3, TRIM24, UTRN, WIPI1, WWP1, ZBTB12

Column: mmc7.xlsx-Table_S8-Unnamed_2
Caption: differentiated cells are shown in red. Genes, logFC, and p values are listed in **Table S6**  Table S6. Top 200 Differentially Expressed Genes in Five Clusters Identified by scRNA-Seq of CRC PDOs
Genes (197): ACAT2, AGPAT2, ALDH1A1, AP1S1, ARL6IP1, ARSL, ATIC, ATP5PB, AURKA, BIRC5, BTG2, BUB3, BZW2, CARHSP1, CCDC85B, CCNA2, CCNB1, CCNB2, CCND1, CD24, CD44, CD74, CDC20, CDC42EP5, CDCA3, CDK1, CDKN3, CEBPB, CENPA, CENPH, CENPM, CENPN, CENPV, CENPW, CISD2, CKLF, CKS1B, CKS2, CLDN2, CNIH4, COMMD6, COX17, CPVL, CXCL1, CXCL3, CXCL5, CYP2W1, DDX21, DEK, DHCR7, DMAC1, DMKN, DTYMK, DUT, DYNC2I2, EBP, EBPL, EDN1, EIF3G, EIF3J, EIF4A2, EIF4B, EXOSC4, EXOSC8, FABP1, FABP6, FDPS, FHL2, GGH, GNB2, H2AZ1, H2AZ2, H4C3, HES1, HILPDA, HMGB2, HMGB3, HMGCS2, HMGN2, IER3, IFITM3, IMPDH2, ISOC2, JPT1, KPNA2, KRT20, KRT23, LCN2, MAD2L1, MCM7, MEA1, MIS18A, MYC, MZT1, NBEAL1, NDUFA6, NDUFAF2, NME3, NOB1, NPM3, NT5C3A, NTHL1, NUCKS1, NUDT1, NUSAP1, OLFM4, OXLD1, PCK1, PCLAF, PCNA, PDCD2, PDZK1IP1, PGAM1, PGK1, PHGR1, PIGR, PLIN2, PLK1, PLP2, PLTP, PPP1R14A, PRSS3, PSAT1, PSPH, PTTG1, PYCARD, QTRT1, RAD21, RAMP1, RARRES1, RBCK1, RHEB, RNASEH2A, RPA3, RPL22L1, RPL34, RPL36, RPL36A, RPL37, RPL37A, RPL38, RPL41, RPS21, RPS26, RPS27, RPS28, RPS29, RRM2, RRS1, RSL24D1, RUBCNL, SDHAF3, SERPINB1, SIVA1, SLC12A2, SLC16A3, SLC25A1, SLC27A5, SLC2A1, SLC3A2, SMC4, SMOC2, SNORC, SOD3, SOX4, SPINK1, SRM, STMN1, SUSD3, SYNGR2, TFDP1, TK1, TMEM106C, TMEM256, TOP2A, TPX2, TRAPPC6A, TRIB3, TST, TUBA1B, TUBA1C, TUBA4A, TUBB, TUBB4B, TXNIP, TYMS, UBE2C, UBE2S, UBE2T, UCP2, VRK1, YWHAH, ZDHHC12, ZFP36, ZNF581, ZNF593, ZWINT

Column: mmc7.xlsx-Table_S8-Unnamed_8
Caption: differentiated cells are shown in red. Genes, logFC, and p values are listed in **Table S6**  Table S6. Top 200 Differentially Expressed Genes in Five Clusters Identified by scRNA-Seq of CRC PDOs
Genes (196): AKR1C3, ALDOC, ALYREF, ANXA4, ARL6IP1, ARLN, ATF3, AURKA, BCL2L12, BIRC5, BOP1, BTG1, BTG2, BUB3, C19orf33, CA9, CACYBP, CAMK2N1, CARHSP1, CCDC124, CCNA2, CCNB1, CCNB2, CCNI, CD24, CD44, CDC20, CDCA3, CDH17, CDK1, CDKN2A, CDKN3, CEACAM6, CENPA, CENPM, CENPN, CENPW, CHLSN, CKS1B, CKS2, CLDN2, CLDN4, COMMD6, COPRS, COX11, CYSTM1, DCAF13, DDIT4, DDX39A, DTYMK, DUSP1, DYNC2I2, EGR1, EIF4A2, EIF4E, EIF5A, ELF3, EMG1, ERG28, FABP1, FABP5, FAM162A, FAM177A1, FHL2, FKBP4, FOS, FXYD3, GADD45A, GAL, GDF15, GINS2, GPR160, GRN, H2AZ1, HERPUD1, HILPDA, HLA-B, HMGB1, HMGB2, HMGB3, HMGCS2, HMGN2, HNRNPA2B1, HNRNPD, HNRNPH3, HSD17B12, HSP90AA1, HSPE1, ID1, IER2, IFI27, IFI27L2, INSIG1, IRF2BP2, JUN, JUNB, JUND, KLF6, KLK1, KPNA2, KRT19, KRT20, LBR, LRRC59, LYAR, MAD2L1, MCL1, MGST3, MRPL12, MRPL4, MRPS23, MRTO4, MUC13, MZT1, NDRG1, NME1, NOP16, NOP53, NPC2, NR4A1, NT5C3A, NUSAP1, PAK1IP1, PARP1, PCK1, PCLAF, PDE4C, PDZK1IP1, PGK1, PGP, PHGR1, PLIN2, PLK1, PPARG, PPP1R14A, PPP1R15A, PRAP1, PRSS3, PSAP, PSME2, PSPH, PTGES2, PTTG1, PYCARD, QPRT, RAD21, RANBP1, RBCK1, RPL34, RPL36A, RPS27, RPS29, RRM2, RRS1, RUVBL1, RUVBL2, S100A14, S100P, SCD, SLC16A3, SLC2A1, SMC4, SMIM24, SNRNP25, SNRPD1, SOX4, SQSTM1, SRM, SRSF2, SRSF7, STMN1, TESC, TFF3, TK1, TMC5, TMEM141, TMEM45B, TMEM59, TOMM40, TOP2A, TPX2, TRIB1, TRIB3, TSPAN1, TUBA1B, TUBB4B, TXNIP, TYMS, UBE2C, UBE2S, UBE2T, UQCC3, VRK1, ZFP36, ZNF581, ZWINT

Column: mmc7.xlsx-Table_S8-Unnamed_14
Caption: differentiated cells are shown in red. Genes, logFC, and p values are listed in **Table S6**  Table S6. Top 200 Differentially Expressed Genes in Five Clusters Identified by scRNA-Seq of CRC PDOs
Genes (198): AK1, ALDOC, ARLN, ARPC5L, ATF3, ATP5F1E, ATP5ME, AURKA, BAX, BCL2L12, BIRC5, BRIX1, BTG1, BTG2, BUB3, C19orf33, CA9, CACYBP, CAMK2N1, CCNA2, CCNB1, CCNB2, CD24, CD74, CDC20, CDCA3, CDK1, CDKN3, CDX2, CENPA, CENPM, CENPN, CENPV, CENPW, CKS1B, CKS2, CLDN2, CLDN4, CMPK1, COA1, COMMD6, COPRS, COX20, COX7C, CXCL2, CXCL3, CYBA, DCAF13, DDX39A, DEF8, DMKN, DTYMK, DUSP1, DYNC2I2, EDN1, EGR1, EIF4A2, EIF4B, EIF4E, ELF3, ETS2, EXOSC8, FABP5, FOS, FOXP1, FXYD3, GAL, GDF15, GGH, GINS2, GMNN, GPI, GPR15LG, H2AZ1, H2AZ2, HLA-A, HLA-B, HMGB1, HMGB2, HMGCS1, HMGCS2, HMGN2, HPRT1, HSP90AA1, IFI27, JUN, JUND, KLF6, KLK6, KPNA2, KTN1, LYAR, MAD2L1, MCL1, MCM7, MIF, MRPL16, MRPL18, MT-ND3, MUC13, NAXE, NBEAL1, NDRG1, NDUFA1, NDUFA3, NDUFB1, NICOL1, NR4A1, NUDT5, NUSAP1, NXT1, OST4, PAK1IP1, PCK1, PCLAF, PCMT1, PCNA, PDZK1IP1, PET100, PGP, PHGR1, PIGR, PLK1, POLE4, POLR3K, PPP1R15A, PSAT1, PTGES2, PTTG1, RANBP1, RBBP7, RNASEH2A, ROMO1, RPL22L1, RPL34, RPL36, RPL36A, RPL37, RPL37A, RPL38, RPL39, RPL41, RPS21, RPS26, RPS27, RPS27L, RPS28, RPS29, RRM2, RRS1, S100P, SEC61G, SLBP, SLC16A3, SLIRP, SMC4, SMIM22, SMIM26, SNORC, SNRNP25, SNRPA1, SOD3, SOX4, SPINK1, SRM, SRSF7, STMN1, SYF2, TAF1D, TFF3, TK1, TMA7, TMC5, TMEM106C, TMEM141, TMEM256, TMEM258, TMEM59, TNNC2, TOMM7, TOP2A, TPX2, TRIB1, TSPAN1, TUBA1B, TUBA4A, TUBB, TXNIP, TYMS, UBE2C, UBE2S, UBE2T, UBL5, UQCC3, UQCR11, VRK1, ZFP36, ZWINT

Column: mmc7.xlsx-Table_S8-Unnamed_20
Caption: differentiated cells are shown in red. Genes, logFC, and p values are listed in **Table S6**  Table S6. Top 200 Differentially Expressed Genes in Five Clusters Identified by scRNA-Seq of CRC PDOs
Genes (197): ADIRF, ADISSP, ADSL, AGPAT2, AHSA1, AK1, ALDOC, ARLN, ASCL2, ATF3, ATF4, ATIC, ATP5F1A, BIRC5, BTG1, BUB3, C1QBP, CA9, CAMTA1, CARHSP1, CCDC85B, CCNA2, CCND1, CCT3, CDCA3, CDK1, CDKN3, CEBPB, CENPA, CENPH, CENPM, CENPN, CENPW, CKB, CKLF, CKS1B, CKS2, CLDN2, CLDN4, COA6, COX17, COX20, CPVL, DCAF13, DCUN1D5, DDIT4, DEK, DKC1, DMAC1, DTYMK, DUSP1, DUSP2, DYNC2I2, EBNA1BP2, EBP, EGR1, EIF3G, EIF4E, ELF3, EMP2, ESF1, EXOSC7, FABP1, FABP6, FAM162A, FHL2, FOS, FXYD3, GADD45A, GCHFR, GDF15, GFUS, GINS2, GMNN, GPI, H1-10, H2AZ1, H2AZ2, H4C3, HDDC2, HILPDA, HMGB2, HMGCS1, HMGN2, IDI1, IER2, INSIG1, ISCU, ISOC2, JUNB, JUND, KLF6, KLK1, KRT20, LCN2, LYAR, MAD2L1, MAP1LC3B, MCM7, MCRIP2, METTL5, MIF, MRPL12, MRPL15, MRPL19, MRPL4, MRPL41, MRPS12, MRPS23, MT-ND6, MUC13, MVD, MYC, MYG1, NAA10, NDRG1, NDUFA6, NDUFAF2, NDUFAF4, NME1, NME3, NOP16, NPM3, NT5C3A, NTHL1, NUDT1, NUSAP1, OLFM4, PAK1IP1, PCLAF, PCNA, PDCD2, PET100, PGAM1, PGK1, PHGDH, PLIN2, PLK1, PLP2, PPARG, PPP1R14A, PPP1R15A, PRAP1, PRXL2A, PSPH, PTGES2, PTTG1, RBCK1, RBX1, REXO2, RHEB, RNASEH2A, RPA3, RPIA, RPL7L1, RRM2, RRS1, S100P, SEC61G, SFN, SHMT2, SIVA1, SLBP, SLC16A3, SLC25A1, SLC2A1, SMC4, SNX5, SRM, SSB, STMN1, STRAP, SYNGR2, TESC, TFDP1, TFF3, TK1, TMC5, TMEM106C, TMEM141, TMEM243, TMEM258, TOP2A, TPX2, TRIB3, TUBA1B, TUBB, TXNIP, TYMS, UBE2C, UBE2T, VRK1, YWHAH, ZC3H15, ZDHHC12, ZNF593, ZWINT

Column: mmc7.xlsx-Table_S8-Unnamed_26
Caption: differentiated cells are shown in red. Genes, logFC, and p values are listed in **Table S6**  Table S6. Top 200 Differentially Expressed Genes in Five Clusters Identified by scRNA-Seq of CRC PDOs
Genes (193): AGPAT2, AKR1C3, ALDOC, ALYREF, ARLN, ATF3, AURKA, BCL2L12, BIRC5, BTG1, BTG2, BUB3, C19orf33, CA9, CAMK2N1, CCNA2, CCNB1, CCNB2, CCNI, CD24, CDC20, CDC42EP5, CDCA3, CDH17, CDK1, CDKN3, CENPA, CENPH, CENPM, CENPN, CENPW, CKS1B, CKS2, CLDN4, COMMD6, COPRS, CSE1L, CXCL3, DDIT4, DDX39A, DTYMK, DUSP1, DYNC2I2, EDN1, EGR1, EIF4A2, EIF4B, ELF3, FABP1, FABP5, FAM162A, FAM177A1, FHL2, FOS, FXYD3, GAL, GDF15, GGH, GINS2, GMNN, GPR160, GRN, H2AZ1, H2AZ2, HLA-A, HMGB1, HMGB2, HMGB3, HMGCS2, HMGN2, HNRNPA2B1, HNRNPD, HNRNPM, HPRT1, HSD17B12, HSP90AA1, ID1, IFI27, IFI27L2, IGBP1, INSIG1, IRF2BP2, JUN, JUNB, JUND, KLF6, KLK1, KPNA2, KRT19, KRT20, LSM3, LYAR, MAD2L1, MAGOHB, MCM7, MSMO1, MUC13, NBEAL1, NDRG1, NME1, NOP53, NOP56, NPC2, NR4A1, NT5C3A, NUSAP1, NXT1, PA2G4, PARP1, PAXX, PCK1, PCLAF, PCNA, PDZK1IP1, PERP, PHGR1, PLK1, POLR3K, PPARG, PPP1R14A, PPP1R15A, PRAP1, PRR15L, PRSS3, PSAP, PSME2, PSPH, PTTG1, QPRT, RANBP1, RBBP7, RNASEH2A, RPA3, RPL34, RPL36, RPL36A, RPL37, RPL37A, RPL38, RPL39, RPL41, RPS21, RPS27, RPS28, RPS29, RRM2, S100A14, S100A4, S100P, SCD, SERPINB1, SIVA1, SLC12A2, SLC16A3, SLC2A1, SMC4, SMIM22, SMIM24, SMIM26, SNORC, SNRNP25, SNRPB, SNRPD1, SOD3, SOX4, SPINK1, SRA1, SRM, SRSF2, SRSF7, STMN1, TFDP1, TFF3, TK1, TMC5, TMEM256, TMEM45B, TMEM59, TOP2A, TPX2, TRIB1, TSPAN1, TSPAN3, TUBA1B, TXNIP, TYMS, UBE2C, UBE2S, UBE2T, VRK1, ZFP36, ZNF581, ZWINT

Column: mmc4.xlsx-Table_S5-Unnamed_6
Caption: differentially expressed in both comparative analyses, and 41 genes met this criterion (Figure 1D; **Table S3**)  Table S3. Expression of Metastatic Signature Genes in PDOs Derived from Primary Tumors and the Patient-Matched Metastatic Lesions
Genes (39): ABCB1, ABCC2, ATOH1, ATP8A1, CALB1, CAMK1D, CDHR1, CEACAM7, CELF2, CES2, DPP4, ELAPOR1, EPHB2, FCGBP, GRM8, GUCA2A, HMGCS2, KIT, LRP4, MAN1A1, MUC12, MUC2, MUC4, MYB, NPSR1, NRARP, NXPE1, NXPE4, OLFM4, PMEPA1, PON3, PRKACB, PROM1, RDX, SACK1B, SLC12A2, SLC9A7, SLPI, ST6GALNAC1

Column: mmc5.xlsx-Table_S6-Unnamed_6
Caption: the expression profiles of two intestinal stem cell (ISC) signatures (Figures S3H and S3I; **Tables S4**)  Table S4. Expression of ISC Signatures (319 Genes Reported by Munoz et al., 2012) in PDOs Derived from Primary Tumors and the Patient-Matched Metastatic Lesions
Genes (319): ACOT1, ACSM3, ACVR2B, ADRA2A, AFAP1, AFAP1L1, AGR3, AK7, ALDH7A1, ALMS1, ANGPT2, APCDD1, APP, AQP1, AQP4, ARHGAP39, ARHGEF4, ARL4C, ASCL2, ASPM, ATG16L2, ATM, ATP11A, ATR, AXIN2, BCKDHB, BCL2, BCL7A, BLNK, BRCA2, CACHD1, CASP12, CBX6, CC2D2A, CCDC18, CD320, CD44, CDC42EP1, CDCA7, CDCA7L, CDK6, CDO1, CENPF, CEP192, CGNL1, CIITA, CITED4, CKAP2, CLCA1, CLCA2, CLCA4, CLIC6, CLU, CNN3, CPN1, CSAD, CSNK1E, CTTNBP2, CYP2E1, DACH1, DAPK2, DCT, DCTD, DDB2, DDO, DMPK, DTL, DTX4, DYNC2H1, EFNA4, EHF, ELL3, ELMO1, EMP2, ENGASE, ENTREP3, EPHA4, EPHB3, ERI2, ESAM, ESPL1, ESRRG, ETV6, EVL, FAM171A1, FARP1, FBXO21, FGD1, FGFR4, FHDC1, FMNL2, FRAS1, FZD2, FZD7, GABBR1, GAS6, GEMIN8, GINS1, GKAP1, GLRX, GPLD1, GPRASP3, GRAMD1A, GRB7, GREB1, GRK3, HDAC11, HEMGN, HIRIP3, HMBOX1, HMGA2, HUNK, IFFO2, IFITM2, IFITM3, IFT122, IGFBP4, IL17RD, ILF3, IMMP2L, IRF2BP2, IRS1, ISYNA1, KANK1, KCNE3, KCNQ1, KIF12, KIF20A, KLHL23, KLHL24, KLHL8, KRT23, LANCL1, LARGE1, LCP1, LECT2, LGR5, LIMK2, LIPT2, LPAR6, LRIG1, LYSMD2, MAGED1, MAN2A2, MARVELD1, MCC, MCM8, MDN1, MECOM, MEX3A, MFGE8, MIF, MLH3, MLXIP, MPP3, MPZL1, MPZL3, MSI1, MYC, MYO1B, NAP1L1, NAPEPLD, NAV1, NEDD4, NFIA, NFIC, NIN, NOD1, NOTCH1, NOTCH2, NR2E3, NRG4, NRN1, NRTN, OBI1, OLFM4, ORC1, PAICS, PALB2, PBX1, PCDH8, PCK2, PDE3B, PDE8B, PDGFA, PDS5B, PELI2, PHF20, PHLDB2, PHLPP1, PICALM, PLA2G4A, PLCE1, PLEKHB1, PLS3, PLXNB1, PNPLA7, POGK, POGLUT1, POLD1, POLE, POLI, PPAT, PPM1F, PPP1R9A, PRELP, PRKACB, PRKD3, PRPF40B, PRPS2, PRRC2B, PRSS23, PSD3, PSRC1, PTPRM, PTPRO, PTPRS, QSOX2, RASA3, RASL11B, RASSF4, RASSF5, RCCD1, RDH16, RGMB, RGS12, RHBDF1, RHOBTB3, RNF32, RNF43, RPRD1A, S100PBP, SCN2B, SDC4, SEMA3B, SEMA7A, SESN3, SESTD1, SFRP5, SGK1, SHISA2, SLC12A2, SLC14A1, SLC16A13, SLC19A2, SLC23A3, SLC27A2, SLC39A10, SLC44A2, SLCO3A1, SMARCD3, SMO, SMOC2, SMPX, SNX10, SOAT1, SORBS2, SORCS2, SORD, SOX4, SOX9, SP5, SPAG5, SPATA24, SPICE1, SRL, STK39, SYCN, TBC1D19, TBC1D4, TBC1D9, TCF7, TEAD2, TEX9, TFPI, TGIF1, TGIF2, TIAM1, TIFA, TIMELESS, TIPE1, TLR2, TMEM132A, TMEM209, TMEM9, TNFRSF19, TNFSF10, TNS3, TNS4, TRIM24, TRIM32, TRIM37, TRIM44, TSPAN5, TTC21B, TTC23, TTPA, TUBB2B, TXNDC16, UNG, UTRN, VAV3, VDR, VNN1, WDR35, WDR90, WWP1, WWTR1, XRCC5, YAP1, ZBTB12, ZBTB25, ZBTB38, ZC3HAV1L, ZFHX3, ZFP90, ZMYM1, ZNRF3, ZRANB3

Column: mmc3.xlsx-Talbe_S2-Unnamed_6
Caption: than in corresponding metastatic PDOs; 20 genes were more highly expressed in metastatic PDOs (**Table S2**)  Table S2. Genes Differentially Expressed among Distinct Lesions
Genes (61): ABCB1, ABCC2, AREG, ATOH1, ATP8A1, BAMBI, CALB1, CAMK1D, CCL20, CDHR1, CEACAM7, CECR2, CELF2, CES2, CXCL14, DPP4, ELAPOR1, EPHB2, EREG, FCGBP, FREM1, GGT1, GRM8, GUCA2A, HHLA2, HMGCS2, KIT, LGALS9, LGR5, LRP4, LRRC19, MAN1A1, MTTP, MUC12, MUC2, MUC4, MYB, NETO2, NPSR1, NRARP, NXPE1, NXPE4, OLFM4, PMEPA1, PON2, PON3, PRKACB, PROM1, PROS1, RDX, RETNLB, RGMB, SACK1B, SEMA3A, SERPINB5, SLC12A2, SLC9A7, SLPI, ST6GALNAC1, TMT1B, WFS1

Column: mmc3.xlsx-Talbe_S2-Unnamed_15
Caption: than in corresponding metastatic PDOs; 20 genes were more highly expressed in metastatic PDOs (**Table S2**)  Table S2. Genes Differentially Expressed among Distinct Lesions
Genes (208): ABHD14A-ACY1, ACOX2, ACY1, AJUBA, AMACR, ANKRD36C, ANO1, APOM, ASCL2, ATP6V0A1, ATP6V0D1, BACE1, BMP2K, CA12, CAT, CDH17, CDHR1, CEL, CEP192, CES3, CFAP69, CFTR, CHMP1B, CLIC4, CLN3, CPNE2, CPVL, CTSA, CYB5B, CYBA, CYFIP2, CYP24A1, CYP2B6, DAB2, DAGLA, DCTN5, DDC, DNAJC3, DPEP1, ECT2, EGFR, EMP3, ENOSF1, ENTPD5, ENTPD6, EPHX4, ETHE1, F7, FABP1, FAM120A, FAS, FBXL4, FBXL6, FGL2, FMO4, FNIP2, FREM1, FUT8, GALNT12, GBA1, GDPD3, GFUS, GGT1, GLIPR1, GMFG, GPR15LG, GPR63, GPX3, GRM8, GSTA4, GUCA2A, HERPUD1, HMGCS2, HMGN3, HNF4A, HSD11B2, HSPB1, ICAM2, IL2RG, IL33, IRAK2, KAT6A, KIAA1549L, KRT23, LAMB1, LAMP1, LRIG1, LRP8, LRRC31, MAB21L3, MARVELD1, MED12, METTL4, MIB1, MIS18BP1, MLKL, MOCS1, MOCS3, MTHFD1L, MVP, MYO1D, NABP1, NAT2, NCOA5, NIPAL2, NOTCH2, OAS1, OTULINL, PAG1, PAPSS2, PARM1, PCGF5, PDK4, PGBD4, PHGR1, PHKA2, PHYH, PIK3AP1, PLA1A, PLA2G12B, PLA2G4F, PLIN2, PLTP, PNISR, PNPO, PON3, PPP1R14D, PRDX5, PRKX, PRLR, PROS1, PRR15, PRSS33, PSMG2, PTK6, PTPN2, PYGB, QPCT, QPRT, RADX, RAPGEF2, RASGEF1B, REEP1, RGL1, RHOU, RNASE6, RPN2, SATB2, SCAMP5, SDR16C5, SELENBP1, SEPHS2, SESN3, SGK2, SLC25A27, SLC26A3, SLC2A10, SLC35D1, SLC38A4, SLC39A4, SLC4A7, SLC52A2, SLC5A6, SLC9A3, SMCHD1, SMOC1, SMPD1, SPA17, SPAG1, SPATA25, SPPL2A, SRGAP2B, STX3, SULT2A1, SUPT4H1, SYT13, TACC1, TAF9B, THOC1, TLCD1, TLDC2, TLE1, TM4SF20, TMEM150A, TMEM150C, TMEM185A, TMEM62, TMEM70, TMT1B, TNFRSF21, TOM1, TPP1, TRHDE, TSPAN12, TSPAN6, TXN, TYMS, VPS13A, VWA2, XPNPEP2, YBX3, YES1, YLPM1, ZDHHC2, ZMYND8, ZNF134, ZNF8, ZSWIM5

Column: mmc3.xlsx-Talbe_S2-Unnamed_24
Caption: than in corresponding metastatic PDOs; 20 genes were more highly expressed in metastatic PDOs (**Table S2**)  Table S2. Genes Differentially Expressed among Distinct Lesions
Genes (137): ACSL5, ADRA2A, AIFM3, ANKH, ARL14, ARRDC3, ATOH1, ATP10B, ATP8A1, BCL2L15, CACNB2, CALB1, CAMK1D, CBLB, CCL24, CDHR1, CDX2, CEACAM7, CELF2, CES2, CES3, CFTR, CLDN3, CLN3, CLOCK, CREB3L1, DEFA6, ELAPOR1, EMP1, ENPP3, EPHB2, ETHE1, ETS2, FABP1, FABP2, FAM3D, FBXO32, FCGBP, FRYL, FUT3, GALNT5, GAN, GBE1, GNE, GPA33, GPR15LG, GRHL3, GRM8, GUCA2A, GUCY2C, H2AC6, H2BC14, H2BC21, H4C13, HMGCS1, HMGCS2, HSD11B2, HTR1D, IQGAP2, JAK1, JUN, KCNN4, KDM7A, KIT, KRT20, LGALS4, LRATD1, LRP4, LRRC31, LXN, LYPD8, MOGAT2, MUC12, MUC2, MUC4, MVD, MYB, MYO1D, NAT2, NDRG1, NECTIN3, NOX1, NPSR1, NRARP, NXPE1, NXPE2, NXPE4, OLFM4, OTULINL, PADI2, PAPSS2, PARM1, PCK1, PDZK1IP1, PHGR1, PLCE1, PMEPA1, PPARG, PPP1R1B, PRDX5, PRKACB, PROM1, PRUNE2, PSMG1, PTPRO, PYGL, RAPGEFL1, REPS2, RNF186, RUBCNL, SACK1B, SCNN1A, SELENBP1, SEMA3C, SEMA5A, SFN, SHROOM3, SKIL, SLC12A2, SLC35D1, SLC7A8, SLPI, SMIM31, SPAG1, SRI, ST6GALNAC1, STX19, SULT2B1, TLN2, TMEM238L, TNIK, TP53INP2, TSPAN1, WIPI1, WNK4, XYLT1, ZSWIM5
